Paper: PMC13714698
Gene lists read by software from the paper's tables and supplementary files (Rummagene). Names were converted to human gene symbols, whatever the organism studied; row order is not kept.

Column: ECE3-16-e74525-s002.docx-3-Tree_ID
Genes (8): C12orf57, C9, C4A, C6, C2, C3, C7, C5
